Paper: PMC8579697
Gene lists read by software from the paper's tables and supplementary files (Rummagene). Names were converted to human gene symbols, whatever the organism studied; row order is not kept.

Column: mmc2.xlsx-Sheet1-Gene_Name
Caption: for which the average normalized read count across donors and experimental conditions was ≥300 (**Table S2**)  Table S2. Differentially expressed genes (DEGs) used for cellular pathway overrepresentation analysis, related to Figure 2
Genes (827): AAK1 ABCA1 ABCA6 ABCC3 ABCG1 ACER2 ACSL5 ACYP1 ADAM12 ADAM28 ADAM8 ADGRE2 ADM2 ADPRHL1 AFF1 AGL AK8 AKAP3 AKT3 ALDH1L2 ALDH3B2 ALOX12 ALOX15B AMTN ANK1 ANKRD18B ANKRD2 ANKRD33B ANPEP AOX1 AQP4 ARG2 ARHGAP22 ARHGAP29 ARHGAP40 ARHGEF26 ARL14 ARMH1 ARPIN ASF1B ASPG ASRGL1 ASS1 ASTN2 ATP10A ATP12A ATP13A3 ATP5MC1 ATP6V1B1 ATP8B2 AXL AZGP1 B4GALNT2 B9D1 BATF2 BBOX1 BCL2 BCL2A1 BCL2L14 BCL2L15 BCL3 BCO1 BICDL2 BIRC3 BIRC5 BLNK BPHL BPIFA1 BPIFA2 BPIFB1 BPIFB2 BRCA1 BRCA2 BUB1 BUB1B C10orf67 C11orf97 C1QTNF6 C1R C1RL C1S C22orf15 C7orf57 CABCOCO1 CALD1 CALML5 CAP2 CAPN13 CAPN8 CASTOR2 CATIP CATSPERD CAV1 CAVIN2 CCDC121 CCDC159 CCDC3 CCDC61 CCDC74B CCDC78 CCDC89 CCL20 CCL22 CCNA1 CCNB2 CCNG1 CCT6B CD14 CD164L2 CD200R1L CD320 CD74 CDC20 CDC20B CDC25B CDC42EP1 CDCA5 CDH5 CDK1 CDK14 CDK6 CEACAM7 CEL CEMIP2 CENPF CENPI CENPK CENPM CENPW CEP55 CFAP119 CFAP141 CFAP144 CFAP157 CFAP161 CFAP184 CFAP221 CFAP300 CFAP57 CFAP68 CFAP73 CFAP74 CFAP92 CFB CHAC1 CHI3L1 CHML CIITA CILP CIMIP2B CIMIP6 CKAP2L CKMT1B CKS1B CLBA1 CLCA4 CLDN15 CLDN16 CLEC2B CLIP3 CLSPN CMPK2 CMYA5 CNFN CNGA4 CNIH2 CNPY4 CNTN3 CNTNAP3B COL4A4 COL7A1 COL8A1 COL9A2 COPZ2 CORO6 COXFA4L3 CPM CPXM2 CRACR2A CRACR2B CREB3L4 CRELD2 CRIM1 CROCC2 CRYAB CRYM CSF3 CX3CL1 CXCL1 CXCL14 CXCL17 CXCL2 CXCL3 CXCL5 CXCL6 CXCL8 CYBA CYBRD1 CYP1B1 CYP26B1 CYP2C18 CYP2F1 CYP2U1 CYP2W1 CYP4F3 CYP4X1 DAB2 DAPL1 DCDC2B DDIAS DENND5B DEPDC1 DEPP1 DERL3 DEUP1 DGAT2 DHRS12 DHRS13 DLG4 DLGAP5 DNAAF3 DNAAF8 DNAH17 DNAJB4 DNAJC12 DNAJC22 DNPH1 DOC2A DOC2B DOCK3 DOCK8 DPEP2 DPP4 DRC10 DRC5 DRC7 DSC3 DSEL DSG2 DTL DUSP6 DYNLRB2 DYNLT4 EDIL3 EDN2 EEF1AKMT4 EEF2KMT EGR1 EIF4EBP3 ELN ELOVL6 ELOVL7 EMP1 EMP3 ENO4 ENTREP1 EPHX2 EPHX4 ERCC6L ERICH2 ERLN ERP27 ETFBKMT ETV4 ETV7 EXOSC5 EXPH5 F5 FABP3 FAM13A FAM20A FAM216A FAM229B FAT1 FAT4 FAXC FBF1 FBLN2 FBXO15 FBXO4 FCGBP FERMT2 FGD3 FIBIN FILIP1 FKBP10 FLG FMO2 FNDC11 FOS FOSL2 FOXM1 FOXN4 FRRS1 FRY FUOM FUT2 FUT6 FZD8 G0S2 GALK1 GALNT14 GALR2 GAS7 GBP1 GCDH GCOM1 GGACT GJB6 GLB1L GLCCI1 GLIPR1 GMPPB GNA14 GPR15LG GPR176 GPR68 GPRASP1 GRAMD1B GREB1L GSTA4 H6PD HAUS5 HCLS1 HEG1 HELZ HEMK1 HLA-B HLA-DMA HLA-DMB HLA-DOA HLA-DPA1 HLA-DPB1 HLA-DQA1 HLA-DQB1 HLA-DRA HLA-DRB1 HLA-DRB5 HLA-F HMBS HMGB3 HMMR HOMER1 HOXA1 HOXA5 HP HS3ST1 HSD17B11 HSD17B13 HSD17B6 HSD17B8 HSPA1A HSPA1B HSPA4L ID1 ID2 IDO1 IFI27 IFI44 IFI44L IFI6 IFIT1 IFITM1 IFT70A IFTAP IGFBP6 IKBKE IL12A IL19 IL27RA IL31RA IL32 IL33R IL34 IL36G IL36RN INKA2 INPP5D INPP5J IQCH IRAK2 IRAK3 IRF7 ISG15 ITGB2 ITGB3 ITPRIPL1 ITSN1 KATNAL2 KCNJ14 KCNJ15 KCNJ5 KCTD14 KDELR3 KDM6A KIAA0040 KIAA0513 KIF18A KIF20A KIF2C KIF6 KIFC1 KLHDC7B KLHDC9 KLK10 KLK12 KLK13 KLK14 KLK7 KMO KNDC1 KRT14 KRT6A KRT6B KRT6C KRTDAP KYNU LAMA1 LAMA4 LARGE2 LATS2 LCE3D LDHD LENG9 LGALS1 LGALS7 LGALS7B LHFPL6 LIF LIN7B LIPT2 LIX1L LMNB1 LMTK1 LOXL1 LOXL4 LRAT LRMDA LRRC23 LRRC26 LRRC46 LRRC71 LRRC73 LRRC74B LRRIQ3 LTF LUM LY6D LYPD1 LYPD2 MAD2L1 MAF MAFF MAP2 MAP3K14 MAPK11 MAPK15 MB MCF2L MEIG1 MELK MESP1 METTL1 METTL27 MICOS13 MKI67 MMAB MMP1 MMP10 MMP9 MORN1 MORN3 MORN5 MPI MPP2 MPV17L MSMB MSRB3 MT1X MT2A MTHFD1L MUC1 MUC12 MUC5B MX2 MYCBPAP MYCL MYEOV MYL9 MYO16 N4BP2L1 NAT14 NAV1 NCAPH NCR3LG1 NDUFAF3 NEK2 NEURL3 NEXN NFATC4 NHSL2 NLRC5 NNAT NOXA1 NPBWR1 NPM3 NPNT NRBP2 NRG1 NUDT6 NUDT8 NUF2 OAS2 OAS3 OASL OLFML2A OLR1 OPLAH OR2I1 OTUD7B OVCH2 OXTR P3H2 P3H4 PALLD PAMR1 PANX2 PAQR4 PAXX PCDH19 PCDH9 PCDHAC1 PCK2 PCSK1N PDE5A PDE7B PDE9A PDGFD PDK4 PDZD2 PDZK1IP1 PEG10 PER2 PEX11G PGAP1 PGBD5 PGF PGLYRP4 PHGDH PHLDA2 PHTF2 PHYHD1 PI3 PIAS3 PIERCE2 PIEZO2 PIGR PIK3CA PIP5KL1 PLA2G4A PLA2G4F PLAC9 PLB1 PLCB2 PLEKHA1 PLEKHN1 PLEKHO1 PLGRKT PNMA8A PNPLA1 POC1A POLR3GL POP1 POU2F3 PPFIA3 PPOX PPP1R12B PPP1R16B PPP1R42 PRADC1 PREX1 PRH2 PRKAB2 PROS1 PRR29 PRRT3 PRRX2 PSG5 PSMB9 PTCHD4 PTGER4 PTGS2 PTPN14 PTPRQ PTPRR PWWP3B PYCR1 PYCR3 QTGAL RAB30 RAB3B RAC3 RAD51AP1 RALGPS2 RARB RARRES1 RASD1 RASSF6 RBM20 RBMS3 REEP2 RELB RETREG1 RFLNB RGS14 RGS2 RHEBL1 RHOV RIBC1 RIBC2 RNF183 RNF217 ROPN1B RPL10A RPL12 RPL22L1 RPL39L RRM2 RRM2B RSAD2 RSPH14 RSPH9 RUSC2 RWDD2B S100A12 S100A2 S100A7 S100A8 S100A9 S1PR1 S1PR4 SAA1 SAA2 SAA2-SAA4 SAPCD2 SAXO2 SBSN SCARA3 SCGB1A1 SCGB3A1 SCHIP1 SCIN SCN4B SCUBE3 SDF2L1 SDHAF4 SDSL SEC11C SECTM1 SELENOP SEMA3B SEMA3E SEMA5A SEMA6D SERPINA3 SERPINB1 SERPINB3 SERPINB4 SERPINE1 SERPINE2 SERPINF2 SESN3 SFXN2 SH2D1B SHMT2 SKA3 SLAMF7 SLC10A5 SLC12A6 SLC13A2 SLC16A7 SLC19A1 SLC1A1 SLC1A4 SLC26A4 SLC2A6 SLC30A10 SLC33A2 SLC34A2 SLC39A1 SLC40A1 SLC49A3 SLC4A4 SLC52A3 SLC5A1 SLC5A5 SLC6A20 SLC9A9 SLCO4A1 SLFN11 SLPI SMARCD3 SMIM35 SMKR1 SMPD2 SMPDL3A SNPH SORL1 SPAG17 SPAG8 SPARC SPATA24 SPATA4 SPDEF SPMIP6 SPOCD1 SPOCK2 SPRR1A SPRR1B SPRR2A SPRR2D SPRR2E SRCIN1 SRD5A3 SRGAP1 SRPX2 SSUH2 STARD13 STC2 STEAP1 STMN3 STOML1 STON1 SULT1C2 SULT1E1 SUSD2 SUSD4 SVEP1 SYDE2 SYNE2 SYNPO2 SYT5 TCF19 TCIM TCN2 TEAD1 TEDC1 TESMIN TFF3 TGFB2 TGFB3 TGFBR3 TGM2 TGM5 TIMP2 TIMP4 TK1 TK2 TLCD2 TLR2 TMC5 TMEM107 TMEM121 TMEM131 TMEM141 TMEM156 TMEM169 TMEM178B TMEM190 TMEM212 TMEM220 TMEM255A TMEM256 TMEM45A TMEM64 TMEM92 TMT1A TNC TNFAIP2 TNFAIP3 TNIP3 TNNC1 TNS1 TOP2A TPX2 TRIB3 TRIM14 TRPT1 TSNAXIP1 TSTD1 TTC28 TTC29 TTK TTLL10 TTLL6 TUFT1 UBE2C UBE2T UBXN11 UCP3 UGT2A1 UGT2B7 UHRF1 UPK3B UROS USP18 USP31 VGLL3 VSIG10 VSTM2L WDR38 WDR54 WDR93 WDR97 WFDC2 WFIKKN1 WNT3 WNT3A XAF1 XDH XRN1 ZBED2 ZC3H12A ZCWPW1 ZG16B ZNF648 ZSCAN31

Column: mmc2.xlsx-Sheet1-ENSEMBL_ID
Genes (831): AAK1 ABCA1 ABCA6 ABCC3 ABCG1 ACER2 ACSL5 ACYP1 ADAM12 ADAM28 ADAM8 ADGRE2 ADM2 ADPRHL1 AFF1 AGL AK8 AKAP3 AKT3 ALDH1L2 ALDH3B2 ALOX12 ALOX15B AMTN ANK1 ANKRD18B ANKRD2 ANKRD33B ANPEP AOX1 AQP4 ARG2 ARHGAP22 ARHGAP29 ARHGAP40 ARHGEF26 ARL14 ARMH1 ARPIN ASF1B ASPG ASRGL1 ASS1 ASTN2 ATP10A ATP12A ATP13A3 ATP5MC1 ATP6V1B1 ATP8B2 AXL AZGP1 B4GALNT2 B9D1 BATF2 BBOX1 BCL2 BCL2A1 BCL2L14 BCL2L15 BCL3 BCO1 BICDL2 BIRC3 BIRC5 BLNK BPHL BPIFA1 BPIFA2 BPIFB1 BPIFB2 BRCA1 BRCA2 BUB1 BUB1B C10orf67 C11orf97 C1QTNF6 C1R C1RL C1S C22orf15 C7orf57 CABCOCO1 CALD1 CALML5 CAP2 CAPN13 CAPN8 CASTOR2 CATIP CATSPERD CAV1 CAVIN2 CCDC121 CCDC159 CCDC3 CCDC61 CCDC74B CCDC78 CCDC89 CCL20 CCL22 CCNA1 CCNB2 CCNG1 CCT6B CD14 CD164L2 CD200R1L CD320 CD74 CDC20 CDC20B CDC25B CDC42EP1 CDCA5 CDH5 CDK1 CDK14 CDK6 CEACAM7 CEL CEMIP2 CENPF CENPI CENPK CENPM CENPW CEP55 CFAP119 CFAP141 CFAP144 CFAP157 CFAP161 CFAP184 CFAP221 CFAP300 CFAP57 CFAP68 CFAP73 CFAP74 CFAP92 CFB CHAC1 CHD9NB CHI3L1 CHML CIITA CILP CIMIP2B CIMIP6 CKAP2L CKMT1B CKS1B CLBA1 CLCA4 CLDN15 CLDN16 CLEC2B CLIP3 CLSPN CMPK2 CMYA5 CNFN CNGA4 CNIH2 CNPY4 CNTN3 CNTNAP3B COL4A4 COL7A1 COL8A1 COL9A2 COPZ2 CORO6 COXFA4L3 CPM CPXM2 CRACR2A CRACR2B CREB3L4 CRELD2 CRIM1 CROCC2 CRYAB CRYM CSF3 CX3CL1 CXCL1 CXCL14 CXCL17 CXCL2 CXCL3 CXCL5 CXCL6 CXCL8 CYBA CYBRD1 CYP1B1 CYP26B1 CYP2C18 CYP2F1 CYP2U1 CYP2W1 CYP4F3 CYP4X1 DAB2 DAPL1 DCDC2B DDIAS DENND5B DEPDC1 DEPP1 DERL3 DEUP1 DGAT2 DHRS12 DHRS13 DLG4 DLGAP5 DNAAF3 DNAAF8 DNAH17 DNAJB4 DNAJC12 DNAJC22 DNPH1 DOC2A DOC2B DOCK3 DOCK8 DPEP2 DPP4 DRC10 DRC5 DRC7 DSC3 DSEL DSG2 DTL DUSP6 DYNLRB2 DYNLT4 EDIL3 EDN2 EEF1AKMT4 EEF2KMT EGR1 EIF4EBP3 ELN ELOVL6 ELOVL7 EMP1 EMP3 ENO4 ENTREP1 EPHX2 EPHX4 ERCC6L ERICH2 ERLN ERP27 ETFBKMT ETV4 ETV7 EXOSC5 EXPH5 F5 FABP3 FAM13A FAM20A FAM216A FAM229B FAT1 FAT4 FAXC FBF1 FBLN2 FBXO15 FBXO4 FCGBP FERMT2 FGD3 FIBIN FILIP1 FKBP10 FLG FMO2 FNDC11 FOS FOSL2 FOXM1 FOXN4 FRRS1 FRY FUOM FUT2 FUT6 FZD8 G0S2 GALK1 GALNT14 GALR2 GAS7 GBP1 GCDH GCOM1 GGACT GJB6 GLB1L GLCCI1 GLIPR1 GMPPB GNA14 GPR15LG GPR176 GPR68 GPRASP1 GRAMD1B GREB1L GSTA4 H6PD HAUS5 HCLS1 HEG1 HELZ HEMK1 HLA-B HLA-DMA HLA-DMB HLA-DOA HLA-DPA1 HLA-DPB1 HLA-DQA1 HLA-DQB1 HLA-DRA HLA-DRB1 HLA-DRB5 HLA-F HMBS HMGB3 HMMR HOMER1 HOXA1 HOXA5 HP HS3ST1 HSD17B11 HSD17B13 HSD17B6 HSD17B8 HSPA1A HSPA1B HSPA4L ID1 ID2 IDO1 IFI27 IFI44 IFI44L IFI6 IFIT1 IFITM1 IFT70A IFT70B IFTAP IGFBP6 IKBKE IL12A IL19 IL27RA IL31RA IL32 IL33R IL34 IL36G IL36RN INKA2 INPP5D INPP5J IQCH IRAK2 IRAK3 IRF7 ISG15 ITGB2 ITGB3 ITPRIPL1 ITSN1 KATNAL2 KCNJ14 KCNJ15 KCNJ5 KCTD14 KDELR3 KDM6A KIAA0040 KIAA0513 KIF18A KIF20A KIF2C KIF6 KIFC1 KLHDC7B KLHDC9 KLK10 KLK12 KLK13 KLK14 KLK7 KMO KNDC1 KRT14 KRT6A KRT6B KRT6C KRTDAP KYNU LAMA1 LAMA4 LARGE2 LATS2 LCE3D LDHD LENG9 LGALS1 LGALS7 LGALS7B LHFPL6 LIF LIN7B LIPT2 LIX1L LMNB1 LMTK1 LOC102724428 LOC728392 LOXL1 LOXL4 LRAT LRMDA LRRC23 LRRC26 LRRC46 LRRC71 LRRC73 LRRC74B LRRIQ3 LTF LUM LY6D LYPD1 LYPD2 MAD2L1 MAF MAFF MAP2 MAP3K14 MAPK11 MAPK15 MB MCF2L MEIG1 MELK MESP1 METTL1 METTL27 MICOS13 MKI67 MMAB MMP1 MMP10 MMP9 MORN1 MORN3 MORN5 MPI MPP2 MPV17L MSMB MSRB3 MT1X MT2A MTHFD1L MUC1 MUC12 MUC5B MX2 MYCBPAP MYCL MYEOV MYL9 MYO16 N4BP2L1 NAT14 NAV1 NCAPH NCR3LG1 NDUFAF3 NEK2 NEURL3 NEXN NFATC4 NHSL2 NLRC5 NNAT NOXA1 NPBWR1 NPM3 NPNT NRBP2 NRG1 NUDT6 NUDT8 NUF2 OAS2 OAS3 OASL OLFML2A OLR1 OPLAH OR2I1 OTUD7B OVCH2 OXTR P3H2 P3H4 PALLD PAMR1 PANX2 PAQR4 PAXX PCDH19 PCDH9 PCDHAC1 PCK2 PCSK1N PDE5A PDE7B PDE9A PDGFD PDK4 PDZD2 PDZK1IP1 PEG10 PER2 PEX11G PGAP1 PGBD5 PGF PGLYRP4 PHGDH PHLDA2 PHTF2 PHYHD1 PI3 PIAS3 PIERCE2 PIEZO2 PIGR PIK3CA PIP5KL1 PLA2G4A PLA2G4F PLAC9 PLB1 PLCB2 PLEKHA1 PLEKHN1 PLEKHO1 PLGRKT PNMA8A PNPLA1 POC1A POLR3GL POP1 POU2F3 PPFIA3 PPOX PPP1R12B PPP1R16B PPP1R42 PRADC1 PREX1 PRH2 PRKAB2 PROS1 PRR29 PRRT3 PRRX2 PSG5 PSMB9 PTCHD4 PTGER4 PTGS2 PTPN14 PTPRQ PTPRR PWWP3B PYCR1 PYCR3 QTGAL RAB30 RAB3B RAC3 RAD51AP1 RALGPS2 RARB RARRES1 RASD1 RASSF6 RBM20 RBMS3 REEP2 RELB RETREG1 RFLNB RGS14 RGS2 RHEBL1 RHOV RIBC1 RIBC2 RNF183 RNF217 ROPN1B RPL10A RPL12 RPL22L1 RPL39L RRM2 RRM2B RSAD2 RSPH14 RSPH9 RUSC2 RWDD2B S100A12 S100A2 S100A7 S100A8 S100A9 S1PR1 S1PR4 SAA1 SAA2 SAA2-SAA4 SAPCD2 SAXO2 SBSN SCARA3 SCGB1A1 SCGB3A1 SCHIP1 SCIN SCN4B SCUBE3 SDF2L1 SDHAF4 SDSL SEC11C SECTM1 SELENOP SEMA3B SEMA3E SEMA5A SEMA6D SERPINA3 SERPINB1 SERPINB3 SERPINB4 SERPINE1 SERPINE2 SERPINF2 SESN3 SFXN2 SH2D1B SHMT2 SKA3 SLAMF7 SLC10A5 SLC12A6 SLC13A2 SLC16A7 SLC19A1 SLC1A1 SLC1A4 SLC26A4 SLC2A6 SLC30A10 SLC33A2 SLC34A2 SLC39A1 SLC40A1 SLC49A3 SLC4A4 SLC52A3 SLC5A1 SLC5A5 SLC6A20 SLC9A9 SLCO4A1 SLFN11 SLPI SMARCD3 SMIM35 SMKR1 SMPD2 SMPDL3A SNPH SORL1 SPAG17 SPAG8 SPARC SPATA24 SPATA4 SPDEF SPMIP6 SPOCD1 SPOCK2 SPRR1A SPRR1B SPRR2A SPRR2D SPRR2E SRCIN1 SRD5A3 SRGAP1 SRPX2 SSUH2 STARD13 STC2 STEAP1 STMN3 STOML1 STON1 SULT1C2 SULT1E1 SUSD2 SUSD4 SVEP1 SYDE2 SYNE2 SYNPO2 SYT5 TCF19 TCIM TCN2 TEAD1 TEDC1 TESMIN TFF3 TGFB2 TGFB3 TGFBR3 TGM2 TGM5 TIMP2 TIMP4 TK1 TK2 TLCD2 TLR2 TMC5 TMEM107 TMEM121 TMEM131 TMEM141 TMEM156 TMEM169 TMEM178B TMEM190 TMEM212 TMEM220 TMEM255A TMEM256 TMEM45A TMEM64 TMEM92 TMT1A TNC TNFAIP2 TNFAIP3 TNIP3 TNNC1 TNS1 TOP2A TPX2 TRIB3 TRIM14 TRPT1 TSNAXIP1 TSTD1 TTC28 TTC29 TTK TTLL10 TTLL6 TUFT1 UBE2C UBE2T UBXN11 UCP3 UGT2A1 UGT2B7 UHRF1 UPK3B UROS USP18 USP31 VGLL3 VSIG10 VSTM2L WDR38 WDR54 WDR93 WDR97 WFDC2 WFIKKN1 WNT3 WNT3A XAF1 XDH XRN1 ZBED2 ZC3H12A ZCWPW1 ZG16B ZNF648 ZSCAN31
